Paper: PMC11942740
Source: Rummagene, which extracts columns of genes from supplementary tables. Genes are given as human symbols even where the study used another organism, and not in the table's order.

Column: ijms-26-02817.nxml-Table_2-Gene
Genes (20): SIDT2, OR51S1, STIM1, FCER1A, TRIM22, AGER, RRM1, ACKR1, TRIM6, NOTCH4, SCAND3, OR52A1, TRIM5, OR52A5, MMP26, OR51V1, HLA-A, HBG2, OR51B5, POC5
